Gene lists read by software from the paper's tables and supplementary files (Rummagene). Names were converted to human gene symbols, whatever the organism studied; row order is not kept.

Genes (411): AAAS, AAGAB, ACE, ACSL4, ACTL6B, ACVR1B, ADAR, ADCY6, ADD3, AGRN, AKAP8, ANKRD52, APOBEC2, AQP2, ARF1, ARHGAP15, ARHGAP21, ARHGAP26, ARHGAP27, ARHGAP44, ARHGAP45, ARHGEF17, ARHGEF3, ARL5B, ASH2L, ASIC1, ASIC2, ASTN2, ATP5F1B, ATP6V0A1, ATP6V1C1, BEND5, BICC1, BMAL1, BOC, BRSK1, C3, C4A, C8orf34, CA10, CACNA1B, CACNA1C, CACNA1G, CACNA1H, CADM3, CAP2, CAPN1, CAPN3, CASC3, CBLB, CC2D2A, CD109, CD44, CD82, CDC73, CDH13, CEBPZ, CFAP45, CFAP77, CHIC1, CHST9, CLEC16A, CNBP, CNNM1, CNTN6, COL2A1, COLEC12, COPB1, CPA5, CPNE8, CRB1, CRYL1, CSGALNACT2, CSMD2, CSRNP2, CTBP1, CTNNA1, CTSS, CTTNBP2NL, CXXC5, CYTH3, DAAM2, DAZAP2, DCAF7, DCLK1, DCTN1, DCTN2, DCUN1D2, DDR1, DDX3X, DENND11, DGLUCY, DHDH, DIP2B, DISP1, DNAJC22, DNMT1, DPH7, DPYSL5, DSCAM, DSN1, DTNA, DYNC1I1, DYNLRB2, EBF4, EDC4, EFTUD2, EHHADH, EHMT1, EIF2B5, EIF3G, ELK3, ELOVL2, ELP4, EML3, ENOX1, ENPP7, EPHB2, EPN2, ERBB3, ESPL1, ESYT1, ETNK2, F2RL3, FA2H, FAM117A, FAM8A1, FAT2, FBN3, FBXO34, FBXW11, FDPS, FLAD1, FOXN3, FOXS1, FREM2, FRRS1, FSTL4, FSTL5, FTO, FXR1, GABRR2, GALNT6, GBE1, GBF1, GFAP, GFOD1, GLRA2, GNS, GOLGA3, GOSR2, GPATCH8, GPC5, GPNMB, GRID1, GRIK4, GRK6, GYS1, HACL2, HDAC3, HDAC7, HERC3, HGD, HIVEP1, HOXC10, HOXC6, HOXC8, HSP90AB1, IGF1R, IGSF3, IGSF5, IGSF9, IKZF4, INSR, INTS13, IQGAP3, ITGA7, ITGB3, JARID2, KCNB2, KCNN3, KIAA0232, KIAA1217, KIF13B, KIF25, KIF5A, KIRREL1, KRT18, KRT7, LARP4, LASP1, LDB3, LETMD1, LIMA1, LIN28A, LPIN2, LRP1, LRRC56, LSAMP, MACC1, MAF, MAGI1, MANEA, MAP1LC3A, MAP1S, MAP2K7, MAPT, MARK2, MBD4, MCM6, MCOLN1, MCPH1, MCRS1, MDGA1, MEF2D, METTL3, MLH1, MLLT6, MMD, MPP3, MROH1, MRPL24, MTA2, MTOR, MYG1, MYL6, MYLK3, MYO1A, MYO7A, NACA, NCKAP1L, NCOR2, NEBL, NEK9, NEMP1, NEXMIF, NFE2, NFE2L1, NGF, NHS, NOTCH2, NPEPPS, NRIP1, NXNL1, NXPE3, NXPH3, OCA2, OSBP2, OTOF, OXR1, PAG1, PAN2, PAPPA, PCBP2, PDE1B, PDK2, PDS5A, PDSS2, PECR, PEX14, PFDN6, PFKM, PHACTR1, PHB1, PHF20, PHLDA3, PHLPP1, PIGS, PKIB, PKNOX1, PLEKHG5, PLEKHM2, PLXNB2, PNPLA7, POU6F1, PPP1R14C, PPP1R1A, PRCC, PRDM2, PREP, PRKAG1, PRPH, PSMD11, PTH2R, PTPRC, PTPRT, PTPRU, PXYLP1, RAPGEF1, RAPGEF3, RBM14, RBM3, RBMS2, RBPJ, REEP1, RIMS2, RNASEK, RNF157, RNF41, ROBO1, RPRD2, RPS6KC1, SAMD5, SARNP, SBNO2, SCN8A, SDK1, SEMA3C, SEMA6D, SENP1, SF3B4, SGMS1, SGSM1, SH3KBP1, SH3PXD2A, SHE, SIN3B, SIPA1, SKAP1, SLC11A2, SLC22A23, SLC25A24, SLC44A3, SLC4A1, SLC4A11, SLC4A8, SLC60A1, SLC6A9, SLC9A7, SLCO4A1, SMG1, SNX11, SOCS7, SOX5, SP1, SPAG16, SPATA7, SRBD1, SRCIN1, SRP68, STAP1, STIP1, STK35, SUCLA2, SV2A, SYNDIG1, SYT9, SYTL1, TAC1, TAF6, TAFA1, TAFA3, TAGLN2, TANC2, TBC1D4, TBC1D7, TBX21, TCF7L1, TENM2, TENM4, THAP7, THRA, TIAM1, TIMM9, TJP3, TMEM132B, TNFRSF19, TNS2, TOGARAM2, TRAPPC12, TRAPPC9, TRIM28, TRPS1, TSHR, TSPAN18, TSPAN4, TTC39C, TTPAL, TTYH3, TXNIP, UBAP2L, UBE2F, UBE2N, UBE2Z, UBE3A, UBE3D, UBE4A, UCHL1, UNK, USH2A, USP25, USP35, VANGL2, VDR, VPS45, VPS50, WNK1, WNT5A, WTIP, ZBTB32, ZMAT5, ZNF326, ZNF385A, ZNF385C, ZNF407, ZNF536, ZNF638, ZNF704, ZNF740, ZNF831, ZZEF1
Column: 12711_2025_989_MOESM1_ESM.xlsx-Table_S6-Unnamed_2

Genes (1254): AAMDC, ABCC1, ABHD12, ABHD2, ACAD9, ACADL, ACER3, ACSL4, ACTN4, ACVR2A, ADAM8, ADAMTS17, ADAMTS7, ADCY2, ADCY6, ADD3, ADGRA1, ADGRL2, ADORA2B, ADTRP, AEBP1, AFDN, AFF3, AFG1L, AFTPH, AGFG1, AGO2, AGPAT4, AGRP, AHCTF1, AHCYL2, AHDC1, AHSG, AKAP6, AKR1D1, AKT2, ALDH9A1, AMOTL1, ANK3, ANKHD1, ANKIB1, ANKRD50, ANKS1B, ANO2, ANPEP, ANTXRL, AP2S1, AP3S2, APBA2, APBB3, ARAP2, ARHGAP15, ARHGAP21, ARHGAP24, ARHGAP26, ARHGAP27, ARHGAP42, ARHGEF12, ARHGEF17, ARHGEF9, ARMC2, ARRDC1, ASB3, ASCC3, ASPG, ASTN2, ATAD3A, ATF4, ATF6, ATG3, ATP11C, ATP6V0A1, ATP6V0A4, ATP6V1C1, ATP6V1D, ATP8A2, ATP9B, ATRNL1, ATXN10, AURKA, AUTS2, AXIN1, BACE2, BANP, BARD1, BBS4, BBX, BCL11B, BDNF, BECN1, BEND5, BEST1, BICC1, BIN2, BIRC6, BMI1, BMPR2, BOK, BPIFB3, BRD2, BRD7, BRWD3, BST1, BTRC, C1QTNF2, C2CD4C, C3orf18, C8B, C8orf34, CA10, CACHD1, CACNA1B, CACNA1C, CACNA1E, CACNA1H, CACNA2D1, CACNA2D3, CACNB2, CACNB4, CADM1, CADM2, CADPS2, CALN1, CAMK2G, CAP2, CAPG, CAPN3, CAPRIN1, CARMIL1, CASK, CASTOR2, CASZ1, CBFB, CBLB, CC2D2A, CCDC59, CCDC88C, CCDC91, CCSER1, CD109, CD2AP, CD320, CD83, CDA, CDC123, CDC14A, CDC42BPA, CDC73, CDH13, CDH20, CDH4, CDK14, CDK17, CDK5, CDK6, CDYL2, CELF2, CENPE, CENPP, CEP128, CERS3, CERS6, CFAP20DC, CFAP44, CFTR, CHAF1B, CHFR, CHID1, CHRDL2, CHRM3, CHST8, CHSY1, CLASP1, CLASP2, CLCN4, CLCN5, CLEC3B, CLGN, CLMP, CLPTM1, CLSTN1, CLSTN3, CLVS1, CMPK2, CMTM7, CMTR2, CNNM1, CNNM2, CNTN1, CNTN5, CNTN6, COG6, COL1A1, COL26A1, COL6A3, COL8A1, COL8A2, COLEC12, COMMD1, COPB1, CORO7, COX10, CPB2, CPS1, CPT1A, CRACR2B, CRB1, CRHR2, CRIM1, CRPPA, CRYAA, CSMD2, CSMD3, CSNK2A1, CSRP3, CTNNA3, CTNNBIP1, CTNNBL1, CTTNBP2, CTTNBP2NL, CYB5R4, CYBC1, DAAM1, DAAM2, DAB1, DAG1, DAW1, DAZAP2, DCAF1, DCAF7, DCLK1, DCN, DCUN1D1, DCUN1D2, DDC, DDHD1, DDX3X, DDX41, DENND11, DENND6B, DFFB, DGKB, DGKI, DGLUCY, DHDDS, DHTKD1, DHX15, DIS3L2, DLG1, DLGAP4, DMD, DNAAF10, DNAAF2, DNAH1, DNAH8, DNAJB13, DNAJC5B, DNM2, DNMT1, DOCK3, DOK4, DOK6, DOK7, DOP1B, DOT1L, DPH5, DPH7, DPT, DPY19L3, DPY30, DPYSL5, DRAP1, DRC11, DRC3, DSCAM, DYNC2H1, DYNLRB2, E2F3, EBF1, EBF4, ECI1, EDA2R, EDC3, EEF1D, EEFSEC, EFTUD2, EHBP1, EHF, EHMT1, EIF1B, EIF2B5, EIF3A, EIF3M, EIF4EBP1, ELK3, ELOVL2, ELP4, EMID1, EML3, EML5, EN1, ENOX1, ENPP3, ENTPD2, ENTPD8, EOMES, EP300, EPAS1, EPB41L5, EPB42, EPC1, EPHA2, EPHA3, EPHA5, EPHA7, EPHB1, EPHB2, EPRS1, ERC2, ERCC3, ERGIC3, ERICH1, ESRRG, ESYT1, ETV3L, EVC, EVC2, EVL, EWSR1, EXD2, EXD3, EXOC4, EXOC5, EXOSC9, EXT2, EYA1, EYA3, EYA4, F8, FA2H, FAF1, FAM107B, FAM117A, FAM135A, FAM171A1, FAM184B, FAM193B, FAM234A, FAM53A, FAM8A1, FAR2, FARP1, FARP2, FARS2, FASN, FAT2, FAT3, FAU, FBLN2, FBN3, FBXL18, FBXL4, FBXO11, FBXO42, FBXO46, FDPS, FEV, FGD3, FGR, FHL3, FHOD3, FIGN, FKBP1B, FKBP4, FLAD1, FLI1, FLNB, FLT4, FMNL2, FMO3, FNDC3A, FOSB, FOXG1, FOXN3, FOXO6, FOXP4, FOXS1, FRMD5, FRMPD4, FRRS1, FRRS1L, FRY, FSTL4, FSTL5, FUBP3, GAB3, GABRB2, GABRG3, GABRQ, GABRR2, GALNT1, GALNT13, GALNT14, GALNT16, GALNT17, GALNT18, GAPVD1, GATAD2B, GBE1, GBF1, GDF9, GEN1, GFOD1, GIGYF2, GLG1, GLI2, GLRA2, GMDS, GMIP, GNAO1, GNPTAB, GNS, GOLGA3, GPALPP1, GPC3, GPC5, GPHN, GPNMB, GPSM1, GPSM2, GRAMD1C, GRAMD4, GRB10, GRB14, GREB1L, GRID1, GRIK2, GRIK4, GRIN2B, GRIP1, GRM8, GSAP, GTF2A1, GTF3C1, GTF3C3, GTPBP8, GYS1, HACL2, HBS1L, HCK, HCLS1, HDAC11, HDLBP, HECTD1, HECW2, HEMK1, HERC3, HHATL, HIC2, HIVEP1, HIVEP3, HK2, HNRNPA3, HNRNPUL1, HOXA10, HOXB4, HOXC6, HPSE2, HRH2, HS6ST1, HSP90AB1, HSPG2, HSPH1, HTR2C, HTR4, HYDIN, IARS1, IARS2, IDH2, IFT22, IFT88, IGDCC3, IGF1R, IGF2R, IGFBP2, IGHMBP2, IGSF11, IGSF3, IGSF5, IHH, IKZF3, IKZF4, IL13RA2, IL1RAPL1, ILF3, IMMP2L, IMMT, INCENP, INTS7, INTS8, INVS, IQGAP3, IRAG2, ISM1, IST1, ITFG1, ITGA11, ITGA6, ITGB1, ITGB6, ITGB8, ITM2B, ITPR1, JAG2, JARID2, JAZF1, JDP2, JMJD1C, KALRN, KAZN, KCNB1, KCNB2, KCNC3, KCND3, KCNIP1, KCNJ3, KCNJ6, KCNN1, KCNQ1, KCTD3, KDM5A, KHDRBS2, KIAA0232, KIAA1217, KIAA1549L, KIF13A, KIF13B, KIF21A, KIF3B, KIF5C, KIZ, KLF12, KLF3, KPNA1, KPNA3, KSR2, LACTBL1, LAMA1, LAMB1, LAPTM4B, LARP1, LCLAT1, LDAH, LDB2, LDB3, LDHB, LDLRAD4, LEAP2, LEMD3, LGALS3, LGI2, LGR5, LHFPL3, LHX6, LIN28A, LIN7A, LMBR1, LMO2, LMTK1, LMX1B, LNX1, LONP2, LOXL1, LPGAT1, LPIN2, LPP, LPXN, LRCH3, LRFN2, LRP1, LRP2, LRP6, LRPPRC, LRRC4C, LRRC75A, LRRFIP2, LRRTM4, LSAMP, LTBP1, LUC7L2, LYPLA1, LYPLAL1, LYRM4, LZTS3, MACC1, MACF1, MAD1L1, MAGI1, MAGI2, MAN1C1, MAN2B2, MANEA, MAP1LC3A, MAP1S, MAP2, MAP2K5, MAP7D3, MAPK12, MAPRE1, MAPRE3, MARK2, MAST1, MBD4, MBTPS2, MCPH1, MCRS1, MDGA1, MDGA2, MECOM, MED12L, MED13L, MED27, MED30, MED6, MEF2A, MEF2D, MEGF11, MEP1B, METTL16, METTL24, METTL3, METTL8, MEX3D, MFF, MGLL, MICU2, MID1, MIS18BP1, MLH1, MMAA, MMS22L, MOCOS, MOCS1, MOGAT1, MORC4, MOXD1, MPP7, MRAS, MREG, MROH1, MRPL35, MRPL48, MRPS31, MRPS6, MTA2, MTFR1L, MTHFS, MTMR3, MTSS1, MTX2, MYBL1, MYH10, MYL3, MYLK2, MYLK3, MYO1A, MYO9A, MYOCD, MYT1, NAALADL2, NAPRT, NBEA, NCAM2, NCAPG, NCBP3, NCMAP, NCOA1, NCOR2, NDEL1, NDST3, NDUFS7, NECTIN1, NEK7, NELL1, NELL2, NEXMIF, NFATC2, NFIA, NFIX, NFRKB, NHEJ1, NHERF2, NHS, NHSL1, NKAIN3, NKD1, NLGN1, NME3, NOTCH2, NOVA1, NPAS3, NPC1, NPEPPS, NPL, NR2F2, NR3C2, NR5A1, NRG2, NRP1, NRP2, NSMCE2, NSUN3, NT5DC1, NTF3, NTM, NTNG1, NTNG2, NUAK2, NUP43, NXNL1, NXPE3, NXPH4, OBI1, OCA2, ODAD2, ODF1, OLA1, OPCML, ORC3, ORC5, OSBP2, OSBPL1A, OSBPL9, OTOGL, OTOS, OXSR1, PAAF1, PACS2, PAF1, PAG1, PAIP2B, PAPPA, PAPSS1, PARD3, PARD3B, PARS2, PAWR, PAX9, PBX1, PCBP4, PCDH1, PCDHGC3, PCNX4, PCYT1B, PDCD11, PDCL, PDCL3, PDE10A, PDE1A, PDE3A, PDE3B, PDGFRA, PDIA5, PDK2, PDK3, PDS5A, PDSS2, PEA15, PECR, PELI2, PFKFB2, PHACTR1, PHF20, PHF21B, PHKB, PHLDA3, PHLDB2, PHLPP1, PHYH, PIAS1, PIAS4, PIGQ, PIGT, PIKFYVE, PINK1, PIP4K2A, PITRM1, PKIB, PKLR, PKNOX1, PLA2G7, PLBD1, PLCB1, PLCD4, PLD5, PLEKHA5, PLEKHD1, PLEKHG1, PLPP3, PLSCR1, PLXNA1, PLXNA2, PLXNA4, PLXNB2, PLXND1, PMEPA1, PNPLA7, POLDIP3, POLE, POPDC1, POU2F3, PPARG, PPFIA1, PPFIBP1, PPFIBP2, PPHLN1, PPL, PPM1B, PPP1R10, PPP1R12A, PPP1R14C, PPP1R1A, PPP6R2, PRDM10, PRDM16, PRDM2, PREP, PREX2, PRICKLE1, PRKAG1, PRKAG2, PRKCA, PRKCE, PRKN, PRLHR, PRMT3, PRMT8, PROSER1, PRPF39, PRR5, PRRC2B, PRTG, PSMC3, PTCD1, PTDSS1, PTEN, PTGFRN, PTH2R, PTN, PTPN3, PTPRA, PTPRC, PTPRJ, PTPRK, PTPRM, PTPRO, PTPRT, PTPRU, PWWP3B, PXYLP1, QKI, QPCTL, QRSL1, RAB12, RAB22A, RAB30, RAB40B, RAB7A, RAD51B, RALB, RALGAPA1, RALY, RALYL, RAPGEF1, RAPGEF2, RAPGEF4, RARA, RARB, RASA3, RASGEF1B, RASGRF1, RASL10A, RASSF8, RB1, RB1CC1, RBFOX1, RBFOX3, RBL1, RBL2, RBM10, RBM26, RBM6, RBMS1, RBMS3, REEP1, REPS2, RET, RFT1, RGS18, RGS5, RHNO1, RIMS2, RNASEK, RNF10, RNF121, RNF144B, RNF145, RNF41, RNFT2, RNGTT, ROBO1, ROS1, RPA1, RPIA, RPL37A, RPS6KC1, RRP12, RSPH1, RSU1, RTN1, RTN4R, RUNX1T1, RUNX2, RUNX3, RUVBL2, RWDD1, RYR2, SACK1H, SARNP, SBF1, SBSPON, SCFD2, SCGN, SCN5A, SCRN2, SDC2, SDCBP2, SDK1, SDK2, SEC14L5, SEC24B, SEMA4B, SEMA5B, SEMA6D, SEPTIN2, SEPTIN7, SERBP1, SETX, SFMBT2, SFTPA2, SFXN5, SGCD, SGK1, SGK2, SGSM1, SH3BP5, SH3GLB2, SH3RF3, SHANK2, SHLD2, SHOC2, SIAH3, SIM1, SIN3A, SIPA1, SKAP1, SKIL, SLC11A2, SLC16A8, SLC22A23, SLC23A2, SLC25A13, SLC25A33, SLC25A36, SLC27A3, SLC2A1, SLC30A7, SLC35A3, SLC35A5, SLC35F4, SLC37A1, SLC37A4, SLC43A3, SLC44A2, SLC4A1, SLC4A11, SLC4A2, SLC4A5, SLC4A7, SLC5A10, SLC60A1, SLC66A2, SLC6A1, SLC6A18, SLC8A1, SLC9A3, SLCO3A1, SLIRP, SLIT2, SLIT3, SLMAP, SMARCE1, SMOC1, SMPDL3B, SNAP23, SNCA, SNTG2, SNX13, SNX16, SOD2, SORBS1, SORCS3, SPAG16, SPATA17, SPATA7, SPEN, SPG11, SPHK1, SPIDR, SPMIP7, SPOCK1, SPRYD7, SPSB4, SRBD1, SRCIN1, SRGAP1, SRGAP3, SRI, SSBP1, SSBP3, ST6GALNAC5, STAB2, STAG2, STAP1, STC2, STK11, STK39, STX5, STX8, STXBP4, SUCLA2, SULF2, SUMO1, SUN2, SUPT3H, SV2A, SYCE3, SYNCRIP, SYNDIG1, SYP, SZRD1, TAAR9, TAC1, TAF1B, TAF3, TAF6, TAFA1, TAFA3, TAGLN2, TANC2, TAOK3, TAPBPL, TAPT1, TBC1D16, TBC1D22A, TBC1D31, TBC1D4, TBC1D8, TBC1D9, TBXAS1, TCF3, TCF7, TCF7L1, TCIRG1, TDRD3, TEAD4, TENM2, TENM4, TEX10, TFAM, TFDP1, TGFB1, TGFBR1, THADA, THBS2, THRA, THRAP3, THSD4, THSD7B, THYN1, TIAM1, TIMM9, TIMP2, TIPE3, TK1, TLK1, TM2D1, TMEM117, TMEM163, TMEM242, TMEM255A, TMEM61, TMOD2, TMPRSS9, TMTC1, TNFRSF11B, TNFRSF1A, TNIK, TNKS2, TNPO3, TNRC6A, TNS2, TOGARAM2, TOP3B, TOX2, TP53BP1, TPD52, TPD52L2, TRAF3IP3, TRAM1L1, TRAM2, TRAPPC12, TRAPPC8, TRAPPC9, TRIM54, TRIM71, TRIO, TRMT11, TRPC7, TRPS1, TSHR, TSHZ1, TSHZ2, TSHZ3, TSPAN10, TSPAN31, TSPAN5, TSPAN9, TTC17, TTC3, TTC39A, TTK, TTLL5, TTPAL, TUB, TUBA1B, TUBB2B, TULP3, TXNDC5, TXNIP, U2AF1, UBAP2L, UBE2D1, UBE2F, UBE2J1, UBE2L3, UBE2O, UBE2Z, UBE4B, UBL5, UBN2, UBOX5, UBR5, UBXN2B, UGGT1, UGT1A1, UMAD1, UNC80, UNC93A, UNK, UPF2, USH2A, USO1, USP1, USP12, USP24, USP25, USP35, USP40, USP44, USP45, USP7, UST, UVRAG, UXS1, VAC14, VAV3, VGLL4, VIL1, VPS39, VPS45, VPS4B, VPS53, VSIG10, VSTM2A, VSTM5, VSX2, VTI1A, VWA8, VWF, WASF3, WDFY3, WDPCP, WDR18, WDR59, WDR5B, WEE2, WNK1, WNT3A, WNT5A, WTIP, WWC1, WWC2, WWOX, XPO4, XYLT2, YAP1, YJU2B, YWHAG, YY2, ZBTB32, ZBTB46, ZC3H12A, ZC3H12D, ZC3H13, ZC3H15, ZC3H18, ZC3H3, ZCCHC4, ZDHHC16, ZDHHC8, ZEB1, ZEB2, ZFAND2B, ZFAND3, ZFAND6, ZMAT5, ZMYND12, ZNF326, ZNF385B, ZNF407, ZNF410, ZNF423, ZNF521, ZNF536, ZNF609, ZNF618, ZNF638, ZNF704, ZNF710, ZNF804A, ZNF827, ZSWIM8, ZYG11B
Column: 12711_2025_989_MOESM1_ESM.xlsx-Table_S7-Unnamed_2

Genes (138): AAGAB, ACSL4, ADCY6, ARHGAP15, ARHGAP21, ARHGEF17, ASTN2, ATP6V1C1, BEND5, C3, C8orf34, CACNA1B, CACNA1C, CACNA1H, CAP2, CAPN3, CBLB, CC2D2A, CDC73, CDH13, CMSS1, COLEC12, CRB1, CSMD2, CTNNA1, DCLK1, DCUN1D2, DGLUCY, DSCAM, DYNLRB2, EBF4, EFTUD2, EHMT1, EIF2B5, ELOVL2, ELP4, ENOX1, EPHB2, FAM117A, FAT2, FLAD1, FMNL1, FOXN3, FSTL4, GABRR2, GBF1, GRID1, GRIK4, HACL2, HERC3, HIVEP1, HOXC6, IGF1R, IGSF3, IGSF5, IKZF4, IL4I1, INKA2, JARID2, KCNB2, KIAA0232, KIAA1217, KIF13B, LDB3, LPIN2, LRP1, LSAMP, MACC1, MAGI1, MAN1C1, MAP1LC3A, MDGA1, MEF2D, MROH1, MYLK3, MYO1D, NEXMIF, NHS, NOTCH2, OSBP2, PAPPA, PDS5A, PDSS2, PHACTR1, PHF20, PHLDA3, PHLPP1, PLXNB2, PNPLA7, PPP1R1A, PREP, PRKAG2, PTH2R, PTPRC, PTPRT, PTPRU, PXYLP1, RAPGEF1, RBM6, REEP1, RIMS2, ROBO1, RPS6KC1, SARNP, SDK1, SKAP1, SLC22A23, SLC4A11, SLC60A1, SPAG16, SRBD1, SRCIN1, SV2A, SYNDIG1, TAFA1, TAGLN2, TANC2, TBC1D4, TENM2, TENM4, THRA, TOGARAM2, TRAF3IP3, TRAPPC9, TRPS1, TSHR, TTC39A, UBE2F, USH2A, USP25, USP35, WNK1, WTIP, ZBTB32, ZNF326, ZNF536, ZNF638, ZNF704
Column: 12711_2025_989_MOESM1_ESM.xlsx-Table_S9-Table_S9_184_genes_identified_by_the_LFMM_individual-based_spatial_analysis_and_RDA

Genes (43): ARHGAP15, ASTN2, BEND5, CACNA1B, CACNA1C, CBLB, CDH13, CMSS1, DCLK1, DGLUCY, DSCAM, FAM117A, FMNL1, FOXN3, FSTL4, IGSF5, JARID2, KCNB2, KIAA1217, MDGA1, NEXMIF, PAPPA, PDSS2, PHACTR1, PHLPP1, PPP1R1A, PRKAG2, PTH2R, PTPRU, RBM6, REEP1, ROBO1, SDK1, SKAP1, SLC22A23, SLC60A1, SYNDIG1, TENM2, TENM4, TSHR, UBE2F, ZNF326, ZNF536
Column: 12711_2025_989_MOESM1_ESM.xlsx-Table_S10-Unnamed_3

Genes (59): ARHGAP15, ARHGAP21, BEND5, C3, CACNA1B, CACNA1H, CDH13, CMSS1, CRB1, DCUN1D2, DSCAM, EBF4, ELOVL2, FAM117A, FLAD1, FMNL1, FOXN3, GBF1, GRID1, HACL2, HERC3, HIVEP1, IGF1R, IGSF5, IKZF4, INKA2, JARID2, KCNB2, KIF13B, LPIN2, LSAMP, MAGI1, MAP1LC3A, MROH1, MYO1D, NEXMIF, PDS5A, PDSS2, PHACTR1, PLXNB2, PREP, ROBO1, RPS6KC1, SKAP1, SLC22A23, SLC4A11, SRCIN1, SV2A, TAGLN2, TANC2, TENM2, TOGARAM2, TRAF3IP3, TRPS1, UBE2F, USH2A, WNK1, ZNF536, ZNF638
Column: 12711_2025_989_MOESM1_ESM.xlsx-Table_S11-Table_S11_82_genes_associated_with_temperature_adaption_identified_by_the_LFMM_individual-based_spatial_analysis_and_RDA

Genes (47): ACSL4, ARHGEF17, C8orf34, CACNA1B, CACNA1C, CAP2, CAPN3, CDC73, CDH13, CTNNA1, DCLK1, DGLUCY, DYNLRB2, EFTUD2, EHMT1, EIF2B5, ENOX1, EPHB2, FSTL4, GABRR2, IGF1R, IGSF3, KIAA0232, LDB3, MACC1, MDGA1, NOTCH2, OSBP2, PAPPA, PHF20, PHLDA3, PHLPP1, PNPLA7, PRKAG2, RAPGEF1, RBM6, REEP1, RIMS2, SKAP1, SPAG16, TAFA1, TENM4, TRAF3IP3, TRAPPC9, USP25, USP35, ZNF704
Column: 12711_2025_989_MOESM1_ESM.xlsx-Table_S12-Table_S12_62_genes_associated_with_precipitation_adaption_identified_by_the_LFMM_individual-based_spatial_analysis_and_RDA

Paper: PMC12281946
